Paper: PMC5413430
Gene lists read by software from the paper's tables and supplementary files (Rummagene). Names were converted to human gene symbols, whatever the organism studied; row order is not kept.

Column: nihms836132.nxml--Unnamed_0; nihms836132.nxml--Unnamed_1
Caption: showed many of the same top mutated genes as conventional melanomas (Table 2 and **3**)  Somatic inactivating mutations (premature stop mutations, InDels and splice site variants) in Spitzoid melanomas. Filtered by % inactivating mutations, as defined by the 20/20 ruleENSG00000189079ENSG00000089472ENSG00000127914ENSG00000100629ENSG00000133895ENSG00000108946ENSG00000119899ENSG00000115415ENSG00000160551ENSG00000131747ENSG00000112249ENSG00000141519ENSG00000173546ENSG00000205339ENSG00000150477ENSG00000140464ENSG00000107518ENSG00000101639ENSG00000118058ENSG00000100354ENSG00000185567ENSG00000196712ENSG00000141510ENSG00000100106ENSG00000187498ENSG00000197943
Genes (17): BRAF, SLC15A2, KLF7, MRPL1, IDH1, BCL10, STARD13, NAA15, TBC1D9, PCNX2, NRAS, GORAB, FURIN, ERMP1, PACC1, MMP2, BNIP2

Column: nihms836132.nxml--Unnamed_4; nihms836132.nxml--Unnamed_5
Genes (17): PHLDB2, HEPH, NCOR1, SAMD9, PLCL2, GRIP1, LRRC1, ZSCAN2, CARMIL1, ADAM23, PCDHB2, AXL, DLG5, RAB31, ABCC3, SIK2, MAP2

Column: nihms836132.nxml--Gene; nihms836132.nxml--GeneID
Genes (26): AKAP9, STAT1, NF1, TP53, PRKAR1A, SLC17A5, CEP128, PLCG2, IPO7, COL4A1, KMT2A, ASCC3, AHNAK2, TNRC6B, MEN1, CSPG4, CCDC40, HEPH, TRIOBP, KIAA1328, ARID2, TAOK1, PML, ATRNL1, CEP192, TOP2A
